Gene lists read by software from the paper's tables and supplementary files (Rummagene). Names were converted to human gene symbols, whatever the organism studied; row order is not kept.

Genes (24): NIPAL2 USP46 TTLL7 KLF12 ARHGEF37 ACO1 TAC1 DAPK1 SPIN4 CLTA FANCC CNTNAP4 SAMD4A DMD BRINP3 CSMD1 HNF4G CHD9 CFL1 DCHS2 TRIM29 XPNPEP1 TMEM245 ST8SIA2
Column: 1471-2407-12-78-S4.XLS-111012_Aggregate-Unnamed_6
Caption: Copy number aberrations present in > 50% of the samples include gains at 1q, **4**  Additional file 4Table S1 Recurrent aberrations (> 50%) in circulating tumor cells isolated from 9 castration resistant prostate cancer patients. Genes and microRNA are listed for each region  Click here for file

Genes (17): PPARGC1B OAF KCNS2 ASNS MUS81 PRKACB ADD3 GCH1 MCPH1 GNE CTSL FAM47A PLRG1 FRRS1L RIGI PTCH1 MON1B
Column: 1471-2407-12-78-S4.XLS-111012_Aggregate-Unnamed_7

Genes (16): POU2F3 EPB41L4B SYCE1L SAMD13 RGS18 PDE6A EFEMP2 ZFHX4 ARHGEF9 STK3 TOPORS TMEM47 RNF38 MXI1 FGB ANGPT2
Column: 1471-2407-12-78-S4.XLS-111012_Aggregate-Unnamed_8

Genes (17): RASL11B OCM2 SMNDC1 ADAMTS18 CTSW ERCC6L2 PEX2 WDHD1 PTPN3 FGA RGS21 SLC26A2 TLCD5 AGPAT5 FAM174B MELK FAM47B
Column: 1471-2407-12-78-S4.XLS-111012_Aggregate-Unnamed_9

Genes (18): RGS1 AMER1 PALM2AKAP2 ARHGEF12 DNASE2B NDUFB6 FGG LMTK2 XKR5 MAGEB16 SOCS4 DUSP5 NUDT7 TIGD6 PAX5 SPATA31E1 SCFD2 FIBP
Column: 1471-2407-12-78-S4.XLS-111012_Aggregate-Unnamed_10

Genes (17): MAPK1IP1L TAF1L CCDC85B LRAT ASB12 RPF1 DEFB1 PALM2AKAP2 CFAP47 VAT1L HMGXB3 SMC3 RGS13 BHLHA15 GRIK4 FIP1L1 SPATA31C1
Column: 1471-2407-12-78-S4.XLS-111012_Aggregate-Unnamed_11

Genes (17): ZCCHC7 RBM20 RBM46 LGALS3 HSD17B3 CHD2 CDK20 RGS2 GNG5 TECPR1 TMEM215 CLEC3A MTMR8 DEFA6 CSF1R PALM2AKAP2 FOSL1
Column: 1471-2407-12-78-S4.XLS-111012_Aggregate-Unnamed_12

Genes (16): RGMA ZC4H2 DLGAP5 SPATA1 DEFA4 WWOX PDGFRB C11orf68 GRHPR UCHL5 SLC35D2 BRI3 APTX SPATA31C2 C9orf152 NPY2R
Column: 1471-2407-12-78-S4.XLS-111012_Aggregate-Unnamed_13

Genes (14): DNAJA1 FBXO34 CTBS CDX1 TXN BAIAP2L1 SPIN1 ZBTB5 MCTP2 ZC3H12B DRAP1 MAP9 RO60 ZNF367
Column: 1471-2407-12-78-S4.XLS-111012_Aggregate-Unnamed_14

Genes (13): DEFA1B TSGA10IP LAS1L TXNDC8 SMU1 GLRX2 HABP4 GUCY1A1 NXNL2 ATG14 NPTX2 SLC6A7 POLR1E
Column: 1471-2407-12-78-S4.XLS-111012_Aggregate-Unnamed_15

Genes (10): SART1 FBXO10 DEFA1 TBPL2 SSX2IP B4GALT1 SVEP1 TMEM130 CAMK2A CDC14B
Column: 1471-2407-12-78-S4.XLS-111012_Aggregate-Unnamed_16

Genes (10): TOMM5 TRRAP MSN B3GALT2 PRXL2C EIF1AD LPAR3 ARSI MUSK SPINK4
Column: 1471-2407-12-78-S4.XLS-111012_Aggregate-Unnamed_17

Genes (10): SMURF1 LPAR1 MCOLN2 BANF1 TCOF1 KTN1 FRMPD1 BAG1 S1PR3 CDC73
Column: 1471-2407-12-78-S4.XLS-111012_Aggregate-Unnamed_18

Genes (12): MCOLN3 CHMP5 CST6 ZNF510 S1PR3 KCNT2 VSIG4 OR2K2 CD74 TRMT10B KPNA7 DEFA1B
Column: 1471-2407-12-78-S4.XLS-111012_Aggregate-Unnamed_19

Genes (10): EXOSC3 CFH HEPH DEFA1 NFX1 DNAI3 RPS14 CATSPER1 SHC3 ECPAS
Column: 1471-2407-12-78-S4.XLS-111012_Aggregate-Unnamed_20

Genes (9): CFHR3 DCAF10 SYDE2 GAL3ST3 ZNF483 NDST1 ARPC1A EDA2R AQP7
Column: 1471-2407-12-78-S4.XLS-111012_Aggregate-Unnamed_21

Genes (9): CFHR1 C1orf52 SLC25A51 PTGR1 AR CKS2 SF3B2 AQP3 ARPC1B
Column: 1471-2407-12-78-S4.XLS-111012_Aggregate-Unnamed_22

Genes (9): CFHR4 BCL10 PACS1 NOL6 PDAP1 OPHN1 DEFA3 SHB SECISBP2
Column: 1471-2407-12-78-S4.XLS-111012_Aggregate-Unnamed_23

Genes (8): CFHR2 BUD31 YIPF6 DDAH1 SEMA4D KLC2 DNAJC25 DEFA5
Column: 1471-2407-12-78-S4.XLS-111012_Aggregate-Unnamed_24

Genes (6): CCN1 RAB1B DNAJC25-GNG10 STARD8 CFHR5 PTCD1
Column: 1471-2407-12-78-S4.XLS-111012_Aggregate-Unnamed_25

Genes (7): GNG10 F13B EFNB1 FAM90A14 ZNHIT6 CNIH2 CPSF4
Column: 1471-2407-12-78-S4.XLS-111012_Aggregate-Unnamed_26

Genes (7): SHOC1 PJA1 COL24A1 ASPM ATP5MF PRSS3 YIF1A
Column: 1471-2407-12-78-S4.XLS-111012_Aggregate-Unnamed_27

Genes (6): ODF2L UBE2R2 ZBTB41 ZNF789 TMEM151A NALF2
Column: 1471-2407-12-78-S4.XLS-111012_Aggregate-Unnamed_28

Genes (5): EDA CLCA2 CD248 CRB1 ZNF394
Column: 1471-2407-12-78-S4.XLS-111012_Aggregate-Unnamed_29

Genes (5): FAM90A14 DENND1B ZKSCAN5 RIN1 CLCA1
Column: 1471-2407-12-78-S4.XLS-111012_Aggregate-Unnamed_30

Genes (5): BRMS1 UBAP2 CLCA4 C1orf53 ZBED8L
Column: 1471-2407-12-78-S4.XLS-111012_Aggregate-Unnamed_31

Genes (6): ATP6V1G3 ZSCAN25 NPAS4 DEFB109B SELENOF KIF24
Column: 1471-2407-12-78-S4.XLS-111012_Aggregate-Unnamed_34

Genes (5): MRPL11 CYP3A5 PTPRC HS2ST1 NUDT2
Column: 1471-2407-12-78-S4.XLS-111012_Aggregate-Unnamed_35

Paper: PMC3395839
